Paper: PMC11212942
Source: Rummagene, which extracts columns of genes from supplementary tables. Genes are given as human symbols even where the study used another organism, and not in the table's order.

Column: NIHPP2024.06.17.599429v1-supplement-1.pdf-1-RPS16
Genes (27): DDX52 EXOSC3 EXOSC8 NAT10 RBM34 RPL10 RPL10A RPL11 RPL35 RPL5 RPL6 RPL7 RPL7A RPS11 RPS13 RPS15A RPS17 RPS23 RPS24 RPS5 RPS6 RPS7 RPS8 RSL1D1 SERBP1 UTP14A UTP3

Column: NIHPP2024.06.17.599429v1-supplement-1.pdf-3-KIF2A
Genes (5): EML4 MAP1S RPS3 SMARCD1 TPX2
